Gene lists read by software from the paper's tables and supplementary files (Rummagene). Names were converted to human gene symbols, whatever the organism studied; row order is not kept.

Genes (27): CD4 YTHDF2 TP53 CD68 PMAIP1 BAX CLEC12A BAD NCAM1 BCL2L11 CD19 CD34 IL3RA SELPLG CD8A CXCR4 CD33 CD274 MCL1 MDM2 CD36 PTPRC BBC3 THY1 CD47 CD38 BCL2
Column: 41591_2022_1696_MOESM3_ESM.xlsx-Suppl_Table_11-Unnamed_2
Caption: profile of the hematopoietic stem and progenitor cell (HSPC) compartment in a cohort of **1**  Supplementary Tables 1–11

Genes (790): IKBKE STARD13 LEKR1 SUSD3 LUM ATXN7L1 SLC15A2 C21orf58 MYT1 DHODH IFI44L ALDH8A1 KCNC4 RIC8B CYB561D2 TRIM14 SUGCT SLC52A2 ZNF610 USP28 ZNF239 NTHL1 SSC5D TRIM32 EPHA1 ZNF576 PODXL2 TAS2R4 FMO4 ASIC4 TSGA10 PLD2 ZNF607 MYO7B MON1A DDI2 TBC1D4 SLITRK4 PRDM5 RPP40 SLC26A8 AK7 CRTC1 KLLN EHD2 PSD2 NPHP4 PDE7B PLGRKT KIF24 CYYR1 FST KIF4A ARL11 HBG2 BRSK1 TTC13 LDOC1 PYCARD NUDT6 TEX15 CIITA IFFO1 PYGO2 GINS1 FAM171A2 SEMA3G C3AR1 ASCL2 EXTL2 NR6A1 GPC3 SLC9B2 ARRDC5 CDK20 OR2L2 SRGAP2 CEP19 RGCC MAF ST7L KIF21A LRP11 GCSAM RGS14 SNCAIP PLXNA2 SLC29A3 ANO5 MGMT GIN1 UEVLD IGSF9B EVA1C FAM86B1 POLM PODXL PADI2 ST6GAL1 PMS1 TYSND1 SH3PXD2A TEDC2 OR2AK2 GTF2H1 PUS10 GIMAP6 IFIT3 DOK6 UBE2E2 RAB23 ADAMTS14 HECTD2 MALL ECHDC2 VNN1 SCN9A CR2 ZNF287 TRPV2 ECHDC1 SLC25A19 SCNN1D GRAP NHSL2 KLF1 LRRC43 TXNRD3 USP18 SCML4 NAGK EFCC1 TMPRSS9 VANGL2 PNMT POMGNT2 ITPKA ADGRG5 GBGT1 CFAP47 DSC2 SARDH VNN2 SIGMAR1 RPUSD3 SLC12A9 BTN3A2 RXFP1 PLPPR3 STAR HOMEZ RTL8B ABCB4 FSD1L CACNA1I GATM BCL2 SLC38A10 ZKSCAN3 TRIM2 MEX3A NQO1 RSAD2 CARNS1 OAS1 THNSL1 ZNF446 MRAS GLRB SLC1A5 UNG FBN2 PHYKPL TAS2R50 ICMT TAS2R13 APBB2 SLC45A3 TRPC1 FAR2 TECPR2 ZDHHC8 AMHR2 SLC39A14 TSEN2 THAP2 B3GALT6 FAM81B PCOLCE2 CCDC149 ZSWIM7 SEZ6L FKTN MYOM1 CEP89 AR MNDA MRPL14 HBD TAS2R14 HBA1 CHST13 TRIM9 CASS4 ASXL2 SLC25A23 UBE3D TEX22 LANCL3 NIPAL2 MTUS2 CHM TLR9 BMX MLKL HOOK2 SLC16A2 TMEM42 NR1D1 GPR3 LILRA1 KIAA1217 ANKRD18B ROM1 RUFY4 ABCC6 USP2 HLA-DRB5 EEA1 CYB5A ZNF681 RPA4 HEMK2 VASH2 ALDH1B1 PKN3 TTC28 KCNQ4 ACTMAP ADGRB1 PRIMPOL MANSC1 TFAP4 COL27A1 RUMY4 NRG4 SELPLG CD93 A4GALT PLEKHB1 PPARGC1A TTLL11 LYSET GLCE MRPL55 EEF1AKMT1 CD79B ZNF341 ACSL5 DNAH5 RGL1 ZNF404 NIF3L1 ZSCAN5A DYTN OR2L5 FAM227B COCH ACER2 IL2RA HIKESHI GLIPR1 PRKAR1B OPRL1 RFESD PYCR3 SSPN SPATA6L RINL PKP2 NTNG2 HPGDS STKLD1 KLHDC1 MYCBPAP AGTRAP ZDHHC23 NFKBIL1 NINL GPR12 ENAH GARIN1A OLFML2A TMEM182 POLR3H OLFML2B CCDC86 QNG1 CCDC61 FUT7 ANKMY1 TMEM120A ACP3 EEF2KMT RTEL1 MCMDC2 WDR49 CEP55 SLC7A11 IGSF8 ICAM5 C5orf63 CREBL2 PRRT4 RHBDF2 NBEA GDF10 RHEBL1 MYL4 SAMD15 CPS1 CUL4A IGSF10 TFEC LGR6 MS4A7 NICN1 NAT14 FYB1 CCNF KIAA0930 TMEM176B STK32C FZD2 ZNF283 TAS2R10 ELMO3 CCDC7 F13A1 CCDC81 NBEAL1 HPSE TAS2R20 BMPR1B EYA1 ABCB11 NEURL1B BCO2 BTBD8 SLC25A45 RPP25 HLA-DMB PLCL1 OCEL1 KCNE3 TUSC3 CEBPE RIGI TMT1B HEMK1 NCDN UBXN10 GIPC1 TMEM218 RNF175 NUBP2 MS4A6A CDK10 ADAMTS7 ZDHHC11 SPAG8 CDH23 LMTK1 CDK2AP2 SCN8A CCDC42 LGALS1 RPL39L PRAME EHHADH UCHL1 PLS3 CIDEB HOOK1 SUFU P3H4 RNASEL MORN4 TNFSF10 GYPE ITGA6 ZBTB12 ARHGEF28 SEC16B CACNB4 DPH3 MROH8 MICALL2 C17orf107 MLF1 GSTT1 LDAH SPEF2 LMLN COQ9 HRAS IL6R ARNT2 LYAR FHIT PHOSPHO2 HOMER3 WWC1 BKGD SNAPIN ELP3 CACNA2D4 DPM2 TBC1D9 IGSF3 SACK1A ST14 TSPAN2 CALD1 GALNT5 PAIP2B DYNLL1 CCDC8 LRRC2 SIRPB1 DNASE1 MRPL4 LEPR PTGFRN RNF208 NEIL3 TMEM160 PCDHGA5 NFE2L3 CCDC9B RNASE6 PSTPIP1 PTPDC1 NFIB PRR5L TMEM250 DMD FAM174C OSBP2 LPCAT1 ESYT3 WNK3 HMOX2 UGT3A2 LIMS2 CRIM1 POLR1H TRMT1L KRT1 SPINT1 SCARA3 CHEK2 FCER1A PSRC1 KLF8 HESX1 PBK LHX6 ZNF311 PSPH OPLAH FXYD6 TIGD7 PLD1 CAV2 ZBED8L SIGLEC5 RCOR2 GNAZ GFI1B GPC6 DISP1 GSAP ADCY2 ZNF573 RIMBP3 PCDHGA4 SH2D4A CDK15 TARP DGAT2 PRKCD KHDC1 PTGDR2 ACSS3 TMEM223 PCDHB14 HYAL2 MRPS34 TSPAN5 ZNF205 MTFP1 THNSL2 CHST14 NR2F6 FBP1 GPR55 SULT1C4 RAB3IL1 PTPN14 GBP1 LILRA2 MS4A2 PARP10 TPRN OGDHL PCDHGB2 WDR27 SELP ID1 ENG PF4 STAU2 ZNF296 PAQR5 HTATIP2 SLC24A1 DNAAF5 ADARB2 ARHGEF19 S1PR3 BOLA1 FUZ PLXNA3 DNAAF3 PXDN CTBP2 SCARB1 TANGO2 NSUN7 QTGAL LRAT SLC46A1 CDIP1 LOXL4 C1orf54 VPS72 BIN1 CDK5 PPFIA3 TEK SELL NUMBL TAS2R19 CLCN2 TMEM121 AGAP2 NPM2 DCPS GPR63 CTU1 GAPT SCAMP5 CRELD1 PNMA8A MAST3 ACP6 FGF13 MAP2K6 HTRA3 PTPN13 OAS2 RTN1 SLCO4C1 FLCN BCAS3 ZNF835 DRC9 ADAMTSL4 GRAP2 SPAG6 CAMKK1 ANGPT2 CACFD1 FRAS1 RIMKLA TMEM79 IPMK NEXN TAS2R5 ADORA2B RCAN1 SLC4A4 ID3 DNAH6 NTRK1 ZNF616 PCDHGB6 GDPD5 RRP9 TBX19 FARP1 TSPAN18 SCN11A PALM MOCS1 POP5 URB1 RCCD1 CPNE7 ATP6V1E2 COL6A2 LXN ACOT11 NPR2 TRIM46 S100Z KYNU GPR141 REEP3 SYT1 EPDR1 CLIC6 ADAMTS1 TRIP13 SLC2A6 LAYN HEATR3 HAGH ANGPTL6 ABCB9 PIEZO2 CARD8 SLC16A7 SPEG NSUN5 ABCA3 ISG20 PTGR1 WASF3 ADAMTS13 NUDT18 MAMLD1 TMEM260 LIN37 TMEM205 CFH P2RX6 DHRS9 BICC1 PPP1R3F COL8A2 ARV1 IL16 RPUSD1 RIMBP2 BMP8B AFAP1L2 ZNF630 CNNM1 JAKMIP2 ALOX15 EPB41L5 THSD7A DPP10 COL4A5 GCHFR PTPRU DDX60 DHCR24 CPEB1 AARS1 FMNL2 LARP4B RASL10B AP1S1 RNH1 MAGI1 ZNF280B SAMHD1 TIMP3 MTA3 SDF2L1 SIRT5 CAV1 PLEKHG4B RHEX RWDD2B MYC SPTLC3 MAN1C1 OIP5 MYL9 RGS9BP VAV2 SLC29A1 DAB2IP IFI6 DENND2D NYNRIN PCDHB13 MX2 TBC1D8B CLBA1 OXER1 LYST DLK1 PPARGC1B CER1 ARL10 FGFR3 C6orf132 RAB29 EVC SNAI3 MYOZ3 STX17 PLEKHG3 ZNF692 NDN CENPA ARHGAP31 SIRPB2 RAD51C SH3D19 SVOPL DGKG CYB5R5 DUSP19 C1orf56 FMO5 HLA-DQA1 OASL GASK1B NRXN2 COA3 FAM241B PDE1C CETP PLCH1 SLC10A5 RUMY2 PCDHGA7 PARD3 KCNMB1 DUSP23 CAPN5 TRERF1 EVC2 ZNF469 HSD17B6 PTH2R ZNF233 PAQR8 RETREG1 TGM1 GIPC2 BICD1 TBCK TTC12 GAA SPOCK3 HDHD2 THRB BRD3OS FARS2 UMODL1 GYG2 NFYA DARS2 SLX4IP PIF1 CLTCL1 PRKCA MAP6D1 GON7 PLD4 LRRC61 NAALAD2 EMILIN1 VWA2 MITF ANKRD9 KIF5A PLEKHA4 ALDH3B1 C16orf95 PABPC4L TMEM143 HSPA2
Column: 41591_2022_1696_MOESM9_ESM.xlsx-ED_Fig_2b_MyHPCs_GSEA-Extended_Data_Fig_2b_GSEA_of_genes_upregulated_in_CMPs_and_GMPs_from_MDS_patients

Genes (856): HS6ST2 STON1 DIP2C TARP C11orf71 ICAM4 RAB40C CLEC12A RBMS3 MYH11 HIBCH ZMYND19 ZNF391 STARD13 ARMC10 RUVBL1 STAU2 ZNF485 SLC6A11 PCDHGB4 IGF2 RNFT2 AP1AR PODN PECAM1 PLAC1 ATXN7L1 REEP3 LAIR2 JAKMIP2 ASAP2 CCDC78 CD5 ZFP69 PLET1 SRD5A3 FASTKD4 PLXNB3 KCNH3 GYG2 AQP3 ZNF491 HSD17B12 RMI2 DUOX1 ISOC2 ZNF804A COMMD3 OSBPL1A SLC46A1 ABHD11 WDR27 ARHGAP28 SLC24A3 ELFN2 PCDHAC1 GGPS1 MRPS18C CRYZ TTLL12 CBR1 RNASE6 FMO4 TFR2 SLC7A8 TIMMDC1 BBS2 NHERF2 PTPN22 TM7SF3 ANKEF1 EYA3 RAD54B THNSL1 FOCAD ANGPTL6 TAS2R10 RIMS4 DARS2 NRXN2 TCAIM AMIGO1 PTPRK AGTR1 UROC1 G6PD GPC6 PLA2G12A EEA1 NCDN WWC3 SSPN CPT1B CYBB LAMA2 COL25A1 KLF1 DLK1 XAF1 COLQ SH2D4A PLEKHA6 WBP2NL DGLUCY PRRG1 NR5A2 HPGDS ADAMTS9 TSEN2 BCL2 NARS2 GYS1 PPFIA3 ABCA3 HDDC3 LMCD1 MDFI AHRR C5orf63 ELFN1 LDHD NLN STX17 SEMA4B SPAG8 EARS2 LRRC1 PLD1 ALOX15B IRF5 DEPTOR TRIM14 UQCR10 OCEL1 NDUFAF1 CRP ECHDC1 SDCCAG8 ARHGEF25 RXRB GTF2H1 RASAL2 TP63 CCL4 PCDHA3 KANK1 COA6 MANSC1 PCDHB12 NFATC4 RPP25 PTGS1 PCDHA4 DNASE1 TTC13 CFI IFI27L1 AKR1C2 SHROOM4 SMC1B CD101 SORCS1 DYNLT5 MCCC2 CADM1 UPK1A SAMD12 SLC39A3 EPHA1 OAS1 PRDM16 STBD1 ANO5 SALL4 PKP4 HTATIP2 CEP57L1 SLC9A9 GRPR FARS2 CCDC71 KRABD2 MAST1 TEDC1 ZFTRAF1 CPNE1 SNX32 AR SERTM2 RDM1 DDX60 TXLNB ACOT11 RUSC1 PCDHA10 HEMK1 ZNF512 ALOX12B CELSR2 CLPB OGDHL IGF1R HACD4 MAGI1 MTHFSD IRF2 SELPLG IRS1 MYO7B NOVA1 KRCC1 CBX7 GAPT LY75 AKIP1 SLC16A9 SAMD11 SRPK3 PRSS3 ALG8 TGM3 PDE7B B3GNT8 STK31 SYDE1 MIA HPDL PLPBP DAPL1 FGD2 EIF4EBP1 RETN TEX22 PIK3R3 CCDC102B DDIT4L CACNB4 NFE2L3 METAP1D PTPDC1 RAB10 FAM117A DCTPP1 ANTKMT BIN2 LYNX1 SLC22A5 LAMP5 RRP9 SLC39A14 FYB1 FLNC HOOK2 LNP1 ERCC2 PTH2R RPA3 NT5M TSGA10 KLHL31 DMGDH MX2 ID1 ALDH3A2 MYCBPAP ALDH5A1 ACSL5 GPT CXCR2 AIM2 TTLL4 CARD8 NUP210L EMILIN1 CARD10 ASCL2 SKAP2 SELP IL17RE TMEM223 MYT1 XPO5 FAAH2 PTPN13 DNAAF11 LILRA1 PDIA5 ABCD1 FAS CLYBL TMEM91 KIAA1328 TSPAN2 SLC35A5 SLFNL1 BNIP3 LARP4B DUSP18 LAMB2 GLIPR1 HDAC9 TOM1L2 DPP10 TULP1 ALB LACTB2 LPCAT1 CDSN TM2D1 TMEM17 CALHM6 DLG5 TMEM260 FAR2 IL6R HEMGN ZCWPW2 TMEM106C C11orf21 CCDC66 IL27RA KYAT1 GIMAP8 L3HYPDH DYNLL1 ITGA2 PSEN2 PLA2R1 ADCK1 HOOK1 POMGNT2 SQOR ST6GAL1 DPEP2 NUDT6 ANKRD65 LRRC20 ABO CAD PIP5K1B DHCR24 RBM4B CLEC4D CDC20 MSANTD2 ABCA9 SPATA17 APOLD1 RAB6B LYAR ASB2 ELMOD3 GPC5 ZNF594 TM4SF1 IFT56 SOS1 HTR1F NYNRIN MS4A4A LAMC1 ABI3 ZNF878 POLL HTRA3 IFT27 MLKL RPA1 DNAJC6 MAGI2 WASF3 PPARGC1A LMLN DNPH1 GAS2L2 NAV2 GBGT1 CNN1 MITF ZNF518A TIMP4 FKBP7 COL24A1 INPP5J MAT1A RASSF4 RCCD1 CSF1R SCN8A ATP10D ACBD4 POLR3GL LY6G6D LRP2 PRPF40B DGKG EEF2KMT PCLO SERPINI2 DUOXA1 RTN4RL1 TUBG2 FBH1 AUH NEFH UACA HILPDA STYXL1 AMZ1 FMNL2 ATPSCKMT RAC2 TAS2R20 TRIM7 FKBP4 RGS14 DYTN ZNF835 MARVELD1 MLC1 WNT11 LARS1 NETO2 SELL ANKLE1 ZNF69 ADAMTS2 KCNK6 ASXL2 NPM2 CAPN14 BDNF SEZ6L2 CHCHD1 CLDN7 HDHD2 ANGPT1 PMS1 RIOX2 FOXP3 CACNA1H TCHH FASTKD1 LYST OXNAD1 IQGAP2 ZNF610 DPH2 LMTK1 SLC29A4 EPDR1 NMRAL1 SLC6A19 PTGR2 INTS3 ZBTB12 CD300A SLC26A8 SLC25A43 IFT140 FUT8 TRIQK LMNTD2 TSKS TSGA10IP SCUBE1 PLOD3 SIGLEC1 PGLYRP2 SLC25A19 RAB27B EMCN SERTM1 PEPD ARTN RIC8B TRPV5 SLC4A4 PLPPR2 OPN3 TRIM65 NEDD4L NTNG2 TMEM205 EGF LIMA1 ACAD10 CCDC15 TNFSF13B BLVRB ARAP3 TPPP3 METTL13 THYN1 SACK1B TTC28 STON2 CCSER1 SLC36A1 CFAP44 THAP8 ZNF81 CYYR1 DOC2A ZDHHC23 SLC35F3 MRNIP TYSND1 GART WDFY4 MICU3 PARS2 DCPS PMVK PARP10 STING1 PCDHGC5 ATP6V0A1 ANKDD1B TRPV3 APBB1IP MRPS17 KLHL17 ACADL PCYOX1L HIBADH ALDH1B1 SLC25A35 CCNF FBLN1 WFDC1 ADAM22 VAMP8 RCAN1 DECR1 ANXA4 ODAD3 MDGA1 LRRC45 TBC1D19 CYTL1 ZNF676 CCDC136 CNTLN MOCS1 UTF1 CPS1 ZSWIM5 F7 PRAM1 LPCAT4 NUDT18 ANKMY1 SMIM20 KIF24 DAGLA ZNF696 VKORC1L1 SAMD10 MYH7B CDH4 NECTIN1 CRACR2A PIEZO2 GALNT11 GCSAML MRPL57 OR2L13 PDE3A DISP2 GPR55 TMBIM4 PFKFB1 RIDA SLC25A45 GHR MITD1 PHOSPHO2 ROCK2 EXTL2 SLC16A10 RPGRIP1L GIPC1 NFIA HS1BP3 IFRD2 SLC25A17 FKTN BMP2K THAP10 NHSL2 KCNJ3 TMEM25 MKKS OLIG1 EPS8L2 RNF180 DCAF12 SKAP1 COL8A2 CAMKK2 XIRP2 OLFML3 COL18A1 PAIP2B RNLS NPRL3 TUBGCP4 CDK10 CCDC42 LIMS2 SCUBE2 BMP8B BCS1L LURAP1L DISC1 UAP1L1 TFEC TP53 HEATR5A C2orf81 SLC35A1 INPP4B ADAP2 LDAH TMEM141 DNAH5 IFI6 PSMB9 TECR APEH ABCC6 ALKBH2 TNNI3 CFH TBCK FUT7 OPRL1 CNBD1 CIDEB EVC STYK1 CLCN5 SCARB1 SAGE1 CRACR2B FREM1 PCDHGA6 NXF3 KLRG1 ZNF560 TAS2R5 PDHX GPATCH4 PTPRN2 SLC27A2 SLC29A1 NBEAL1 ADGRG6 SIGLEC5 GATA2 CRB2 COL27A1 PON2 LRP3 SNX21 ITPKA BBS10 POLR3H SIGLECL1 CHEK2 TMTC2 FPGT SLITRK5 PCDHGA10 CALD1 AP1S1 GJA1 ZNF429 SETDB2 PDE1A BEGAIN SRRM4 SPICE1 OGG1 ANO7 ZSCAN20 ZFHX2 HIKESHI PIF1 SH3TC2 NLRP6 ANKRD22 ZNF99 SLC24A1 UNG ARMCX2 ZNF366 SLC15A2 FHL2 PPP5C DDX60L RSPH1 FANK1 TRAF3IP3 NINL EPHB1 TAS2R14 FARP1 BTN3A3 ZNF692 COL4A5 SLC66A1 MIPOL1 OR2L5 STOX2 DHX33 GMPR IPO13 DPP3 SCN2A HSD3B7 ZC3H4 BSPRY PRKCZ RASGRP3 TTC27 RTL8A SLC35A4 TERT URB1 KHDRBS2 CERS3 DRC9 ZNF404 RINL ITGAM PDE8B CARD9 TXNRD3 MFSD1 CLMB MYCT1 VNN1 MPL MAPK12 BKGD EEF1AKMT1 EFCAB13 TGFB1I1 LRRC4C CIMIP2B CENPK SLC38A10 TMEM250 DYNLT4 PLD6 CDK20 CPO AGTRAP C16orf95 CMTM1 IKBKE IFTAP DCDC1 ZNF112 COG6 CNP IFI27L2 MYH10 IMMP1L HLA-DRB5 LYL1 HIRIP3 F12 SLC5A6 PINLYP XKR5 STAB1 F13A1 FAM50B RNF32 SMARCAL1 NAALADL1 OR2AK2 TFAP4 TMEM221 UBXN8 CD52 FIGN OSBPL6 CERS1 PAQR8 LRIF1 TSNARE1 CACNA1F RBM20 FCER2 TET1 SMIM10 COA4 ZNRF3 ADGRG5 NPR3 CHST12 ZNF438 CBY1 PRR16 CBLN3 SELENOP MRPS14 MGST1 TENM1 METTL15 METTL5 CEP41 PIMREG WBP1L ERVFRD-1 METTL6 NMNAT3 HLA-DQB1 ATP6V1C1 MTUS2 VPS72 NPAS1 PIGN CUL7 TUSC3 ITPRIPL2 ADGRB1 DLGAP2 VWA1 KCNT2 PCDHGA4 RDH16 SCN9A AARS1 TBC1D9 TAL1 PUS7 B3GALT6 GALNT5 PLCB2 GNPDA1 TRMT1L CHM PCDHA2 TMEM125 CEBPE BICD1 AP5S1 RPS6KA4 ATF1 CRYBB1 UNC5C
Column: 41591_2022_1696_MOESM9_ESM.xlsx-ED_Fig_2b_MyHPCs_GSEA-Unnamed_9

Genes (1619): CCNK POLR2J3 UIMC1 PAFAH1B2 PFKFB4 ZMYM2 VSTM1 SAMHD1 UBR2 SCAF11 MAP2K6 EMILIN2 LOXHD1 TUBB6 SYK NBPF26 MIOS MORF4L2 THEMIS2 PPIF MTSS1 PECAM1 E2F3 APOBR DNAJC25 CORO1C STX3 ARHGAP27 ARRDC4 ATP6V1A FLT3 HSPBAP1 KLHL2 RIT1 SLC36A4 ARID4A SERTAD2 ARL8A PPM1L PRKCD TBC1D2B PLBD1 ULK2 BCLAF1 ABR ASAH1 RNPC3 SNAPC3 CHD1 ZMYM4 NACC2 USP3 LOXL3 APC PIP5K1A SLC49A4 ARFGAP1 EIF4A1 STARD4 SCFD1 QKI TAB3 PTPRO UBN2 HAL NLRC4 UNC93B1 SLC25A13 NAV3 KDM7A SLC25A37 MYOF RNASEK OASL LILRB3 PLXND1 NEMF SLC3A2 SLC27A1 MT-ND6 ETF1 FBXO9 HECTD1 LILRA1 ATG16L2 ZNF33A FLCN DCTN4 KDM1B FKBP15 RAB12 PIP4P2 NUMB OSBPL11 EIF4G1 CNTROB DDX3X PIGN FAM228B WASF2 IFITM10 VEGFA SRGAP2 FNIP1 IVNS1ABP ACAP2 PIEZO1 TBC1D9B MTMR3 OTUD1 RUNX1 TNNI2 NEK3 IFNGR2 PDE1B SYNE3 SDE2 HERPUD1 CEP170 L3MBTL4 ADAM15 SERPINB2 RBM23 HMBOX1 HELZ2 OXSR1 FCN1 JAK2 FMN1 FMO5 PICALM ENTPD1 STX12 NFKBIE MED13L PGPEP1 ASGR1 EHBP1L1 SNX13 NR3C1 TET2 KCNK6 STXBP3 DPEP2 TPCN2 AOAH CUL3 SPPL3 CPPED1 RERE TMEM71 TASL ODR4 BTK VAPA CMTM4 KLF10 ADIPOR1 WDFY4 HEXB RUFY3 NPTN SHLD2 FSD1L GASK1B RPRD1A IL1RAP RAB11FIP1 WDFY3 HLX CCNL1 YTHDC2 HAVCR2 ANKHD1 CD33 YME1L1 NOL3 UACA ZNF804A RNF103 MAML2 KIAA0319L SMCHD1 TLR6 PROK2 UBA6 SLC12A7 ZFHX3 ZBTB10 TSPAN4 SLC8B1 LPGAT1 ATXN2L SRSF11 ZBTB7A BMP2K SRGAP2B HCK DENND3 PILRA LFNG FNIP2 PPM1A ASH1L ZFAND5 ARMH1 SLC38A6 SLC31A1 LRRK2 MNT LTA4H ANKRD18A EXOC1 BCL6 FEM1C APH1B KDM5B PLXNC1 IRF2BP2 ESRRA PIGA KIF13B RHOQ MT-ND2 SNX1 CDADC1 SMAD2 NCKAP1L UBE2J1 ARFGEF1 TLR5 RXRA LRMDA ZBTB7B LONRF1 ATP8B4 PPP1R9B ETV6 DOP1B UBP1 RBM5 FER HUS1 TACC1 CENATAC RENBP MYO5A SLC36A1 UBAP1 DUSP3 MEFV GLT1D1 SLMAP MICAL2 SRSF4 MLXIP LDLR SECISBP2 NT5C2 GALNT2 RRAGB GPR107 GZF1 ADM YIPF4 TOX4 PDXK GGA1 HEXA NRGN PLEKHB2 CDYL2 NABP1 FCGRT ATXN2 RP2 DOCK8 SPOPL MKLN1 LUC7L3 ARHGEF40 EIF3C CHD2 TGOLN2 OSBPL1A NFAM1 PDE4D AGO1 USP25 SLC12A9 SAP30 CDKN1A SLC43A2 TMEM150B XIAP KMT2C NBPF10 PCGF3 NADK IRGQ TNK2 CD163 TBXAS1 RLIM RABGAP1 CTBS JUN WSB1 SLC24A4 SCPEP1 ZNF638 NOAZFP VPS35 SREK1 TLK2 PBX2 SLC15A3 GAS7 APAF1 OXR1 FGD6 CCDC30 GUSB SOCS4 HPS4 RCSD1 NCSTN TPD52L2 RAB24 FMNL1 CDK19 PLIN2 NRDC TRA2B RIMKLB GLIPR1 CD44 NBPF12 RRBP1 ICAM1 TRIM8 G0S2 DUSP6 MOB1B FPR1 CD302 DBNL HM13 FBXW7 BLTP3B SIDT2 GAA EXOC6 ARAP3 DMXL1 DICER1 ABL2 MARK3 ZSWIM7 KDM6B MCOLN1 MS4A6A ARHGEF10L MBNL2 MAT2A PSTPIP2 DDIT3 DYNC1H1 HOMER3 NBPF14 MTCH1 LPAR2 DCP2 ZFC3H1 TTYH3 CAMKK1 KHDC4 PLEKHM2 MSH3 UVSSA NAPRT PNPLA2 RNF13 ATP11A RIN2 CMIP LIMK2 RPGR GLUL PON2 CUEDC1 STAC3 PHKA2 ARMCX3 CXCL8 P2RX1 IRS2 CHFR ADK CEP44 NIPAL2 NLRP12 SYT1 CLEC4A DUSP22 ASGR2 SESTD1 DDX60L DENND4B ID1 MAPK14 MAFK RBM39 IFFO1 TRIOBP SETD7 KLHL15 PRAM1 NPIPB4 PRKAG2 SFPQ ZNF117 ULK1 PSEN1 NAMPT ZNF207 FUT4 USP22 UBN1 LANCL2 SS18L1 CFP SH2B3 ZBTB18 SYMPK TRIQK TLR1 HNMT RTN4 CHN2 IBA57 ALDH3B1 QPCT ATF4 FAM117B TET3 IL1B STX2 FBXW2 SPRED1 LGALS8 PISD NUDT16 CDC42BPA CLCN7 ITGAX RELCH ACOT11 HHEX DNM1 TNFRSF14 MXI1 SLC4A8 ANPEP LIMS1 EVI5 KLF11 PPARGC1B FNDC3A REL DNAAF9 NBPF9 YPEL2 KIDINS220 APOBEC3A ATP2B1 RNF144B TRIM44 SGTB ATAD2B DELE1 TP53BP2 RALGAPA2 DSTYK SOX4 IPMK KIF1B ZNF316 MAML3 KIAA1958 GIGYF2 SLC8A1 NBPF11 RAB3GAP1 N4BP2L2 POU2F2 STRADA VPS37A AZIN1 EDEM3 TMEM167B CSNK1D PDE8A BCL11A TMEM165 NCF1 ZCCHC8 MLX ANKRD13D STAT6 BTG3 BLTP1 AGAP3 TRPM2 FAM133B MAPK8IP3 NIPBL KMO ZBED5 USP48 SLC12A6 CD300E MAFG CPT1A SLC38A2 CACNB4 CLIP4 PACS2 CCPG1 TMUB2 NAPA CR1 LACTB CEP295 NUP50 KLF4 STX11 IGF2R ATP13A3 BCLAF3 YTHDC1 LRRFIP2 GMFB PLAG1 MDM2 SHOC2 ADAP2 SZT2 LRRC25 ZNF397 ACSF3 HOOK3 NKTR ATP6V0A1 TTLL3 MEGF9 SGK3 STK3 FAM151B ZNF407 ZC3H7A PRKD3 RILPL2 CYB5R1 ARHGAP26 PTGS2 CSF2RA RAB1A H1-0 TRPS1 JMJD1C MT-ATP6 TECPR1 PCSK5 AKR1A1 SUGP2 ARRB1 TUT7 SNX14 MEPCE S1PR3 CRYBG3 SBF2 HIPK3 MON2 ATP2A2 SPG21 MAP3K1 CPNE8 IRAK3 UBE2D3 CERS6 NAGK SNX30 HK3 PLK3 NR2C1 ROCK1 PHYKPL TREM1 SVIL PIGM ADAP1 ARHGEF2 PTX3 NBN KLF7 LYST OGFRL1 EBLN2 CLEC7A DNAJC10 MIS18BP1 RAPH1 PKD1 PTGIR ZBTB16 CDK9 INPPL1 MYO1F MT-ND4 CD36 NCF4 UBR3 ACADVL EIF5 CARD9 EPB41L3 SOS2 NCF2 ITPRIP KYNU ARHGAP30 TLR2 HDAC9 TMEM91 PHACTR1 MYADM SRA1 RIN3 LILRB1 ZYG11B CCDC88A CDA BLTP2 ACTN1 CTSB IFI44L APBB3 OAZ2 C5AR2 DISC1 RGS18 NBEAL2 AP5B1 SPIDR SLC15A2 PHF14 PLCG2 CBL EDEM1 COL9A2 TMEM39A ERV3-1 PNN AGFG1 SIGLEC9 SLC2A6 TNRC18 ATP11B PHKB ITPRIPL2 LYN ANXA2 NUFIP2 CNEP1R1 EPS8 AHR MT-CO3 CCL3L1 SIRPA USP12 CCNT2 FAM91A1 SPG11 AMPD2 LMNA IRF9 VPS29 RNF149 ICA1 CLN3 RGS2 C9orf72 CFD PNPLA6 LIN7A MT-ND4L NBPF19 MYO9B KDM2A DGKG BEST1 CCDC88B CIMAP1B PIK3CB B3GNT5 ZBTB21 BTAF1 NFKBIA ZNF281 AP1G1 NFIC MITF DTNA ATL2 TNFRSF10B HMGXB4 CEPT1 CELF1 WARS1 FBXO34 NOCT GOLGA8N SQSTM1 EPM2AIP1 SOD2 CHST15 PADI4 SH3BP2 WASHC4 CAMKK2 PDLIM5 GPCPD1 SLC16A3 RIPK2 GALNT3 AKAP13 ALPK1 IPCEF1 VPS13C CCDC93 FRRS1 FBXO42 MDM4 KLHL24 VCAN SEC31A CNTLN MAP1LC3B ANTXR2 SAMD8 PTK2 PKN2 CUX1 IL10RB GAB2 DMXL2 DOCK11 CPEB4 PPP1R10 DYSF CNTRL KIAA0513 DRAM1 GGNBP2 BTBD7 TMEM154 ZNF669 ELF2 PPP4R1 ARAP1 TYK2 OSCAR NFIL3 AP2A1 LAP3 CTNNB1 IKBKB NFKBIZ VPS53 RBM25 SAMD4B CIITA VMP1 APP CNST KIF16B XRCC4 TMEM65 TPCN1 ZFYVE26 AKAP10 CEP295NL PLSCR1 FGD4 SFXN3 RASSF4 SLC16A5 SAXO6 GRK2 SP1 GCNT2 SIRPB2 FES SPI1 SAT1 FAM53C TNFSF13B SLA SMARCD3 SEMA4A LRRK1 IER3 NHSL2 SLC30A1 MAVS ANKRD50 TBC1D2 SKAP2 STX10 ZBTB43 DAPP1 DUSP18 SLC38A7 IL6ST SNX16 TTC7A WDFY1 ZDHHC17 PRLR DENND1A ECPAS KRAS DENND5A DAGLB IFIH1 TMCC1 PTK2B MTMR10 RNF135 ZEB2 SFXN5 ROGDI MYO15B PYGL ARNT TCF7L2 TCIRG1 RABGEF1 CFLAR CYFIP1 BSDC1 LATS2 GAS2L3 UBE2B ZNF333 MOSPD2 NPEPL1 DST SIRPB1 GABARAPL1 TUBB4B CLTC TLR4 DYNC1LI2 CCSAP ACAP3 SETDB1 RAB31 CDK14 SCARB1 SIPA1L1 TMEM175 SLC7A7 MAP3K2 TRIM11 NPL CYRIA PCYT1A ITSN2 SERINC5 SLC22A15 SHTN1 P2RX4 ZMYM6 RBPJ ANAPC4 GCA CCDC14 VENTX GDAP2 CBX6 RAF1 MT-ND5 SASH1 FCGR2A IRF1 HK2 NLRP3 TAOK1 TLE4 SULT1A1 BNIP2 CMTM7 KLHL6 PLEKHO1 OGFR BAG4 SGMS2 USP4 DRC8 ADAM9 LONRF3 NCOA2 SNX29 VPS8 NFKBID PGS1 MEF2C HNRNPH1 RELT LTBR EIF2AK4 CA5B ADCY7 IL6R LYL1 MTMR6 RNF111 MFSD1 GRAMD1B F13A1 PER1 TNS3 SMAD4 ZNF532 PDLIM7 ENTPD4 ARID3A SCARB2 PHAF1 U2AF1 ING1 PPFIBP2 SERPINB6 ZDHHC20 DIAPH2 KDM4B SWT1 KLF6 WDR49 WDR26 ZNF710 MT-CYB MS4A7 MROH1 LILRA6 UAP1L1 XPNPEP1 LCORL ACAD10 RB1CC1 BAZ2B RAB3GAP2 ZNF687 MGAT1 NLN STK11IP MT-ND1 CDK12 SLC49A3 SLC17A5 KSR1 RREB1 DEF8 TENT2 CD93 RAPGEF2 RIC1 CSGALNACT2 NAT9 TOMM40L CARD19 PRRC2C EP300 FCHO2 ATP9B PARP14 NAV1 LMO2 IFRD1 HGSNAT CHD7 USP32 ZNG1A ERICH1 TMEM170B TTYH2 INTS3 AMD1 ABCA1 DOCK4 EIF2AK2 SPIRE1 SSH2 UVRAG STAT2 RHBDF2 MINDY1 HK1 BRWD3 ZBTB11 ATF3 SKIL PLEKHM1 HECTD4 EFCAB13 MBOAT2 NCKAP5L C5AR1 CACNB3 CEBPB SDCCAG8 TCF4 MPP1 ZC2HC1A MON1B HIF1A PML RBM47 SLC25A28 ZNF518A CARS2 HYCC1 BCL2A1 ADAMTSL4 RIOK3 CCNH UBXN11 P2RX7 TUBGCP3 SLC25A16 RCOR1 FOSL2 KANSL1L MKRN1 CHKA USP15 CELF2 CTNND1 NEU3 CHMP1B TSC22D2 AFF4 ZNFX1 PHF20L1 ARL5B SLFN12 SSBP2 IFNGR1 NF1 TMTC2 KCTD12 STK38L ATF6B LENG8 HDHD5 SCML1 IL15 AKAP9 PCF11 PNISR HOOK2 FGR GOLGB1 MT-CO1 FOS USF1 PDPK1 NPIPB5 SEH1L CTSA TMEM88 SMURF1 SNX2 RSRC2 IGF2BP2 STRN3 ACSS2 WLS NXF1 TFEC TMOD2 SLC26A11 MAP3K3 PTAR1 MIDN STK17B CLCN5 TCTN1 VPS13B FCGR2B ATXN3 EWSR1 FRY RC3H1 TOM1 CD84 NFKB2 DHDDS ARL4A YTHDF3 EHD4 UBE2W SRGAP2C KLF9 ANKFY1 ENGASE ABHD5 SH3TC1 TRIB1 AZI2 RASGRP4 FNDC3B MGRN1 NSMAF CSNK1A1 AGO4 USP8 ELMO1 AGO3 MEMO1 POGZ MICU1 SLCO3A1 IFI30 ABCD1 GTPBP2 EXOC3 MEF2A WDR91 CCDC159 USP49 SLC11A2 DDX39B CDH23 CALCRL MACROH2A1 STXBP5 XRN2 RNF24 KIF13A MANBA JARID2 ANKLE2 HNRNPU ZNF106 CCDC9B TEP1 CDC42BPB GABPB2 OSBPL9 CD1D ACOT9 SENP2 MYSM1 IPO9 RB1 CNDP2 AVL9 SGMS1 LRP1 PLXNB2 PLEC NSUN2 NRROS LILRB4 GATAD1 ZMAT1 NHS PABPN1 GPATCH2L UBXN7 GRB2 IFI44 NDEL1 CD55 HECA RNF130 ATP10D ITPRID2 SPRED2 SH2D3C RCOR3 MX1 RSKR CTBP2 H2BC21 CLASP2 MT-CO2 PARVG CXCL2 ZFX PURB DGKH FGD2 SPAG9 ZNF516 HLA-DMB CREB5 SULT1B1 GNB4 CHML GANC BACH1 HAPSTR1 RASSF2 SMG7 POLK VDR TRIM25 SLC71A2 DGKD DDX21 TANK PTPRE PELI2 RNF217 PHF21A YOD1 PNPLA8 REC8 KCNMB1 PAK1 TMEM144 TENT5A TMED5 PLAGL1 RNH1 PPP1R15A LPP NBPF15 TBL1X ALOX5 TENT4A STX7 ANXA1 ZSWIM6 ARRB2 DGAT1 SCN1B MILR1 TMEM131 PPP1R12B ERMAP HRH2 RAB44 GIT2 NECAP1 PLAGL2 FAM135A SGSH SENP5 CLTCL1 CPEB2 HIPK2 PGGT1B UGGT2 CDC73 SPECC1 EAF1 PLD1 TM9SF4 PDS5B CNOT8 IQSEC1 CCDC18 PTBP2 ATP6V0B HGS ATF6 ZXDC CLIP1 USP40 FOSL1 ABCC3 ASXL2 CCDC50 TMEM33 CKAP4 CLMN ACCS RHOB NAAA PSMD12 CLN8 SLITRK4 TRIM56 HDAC4 NPEPPS DNAJC2 FBXO11 SDCBP STAB1 MCL1 TP53INP2 MXD1 ATP6V1B2 LUC7L2 THOC1 JAML TIMP2 TCERG1 CD46 SIPA1L2 LILRA5 ZNG1E PLA2G4A PELI1 PLEKHG2 TARDBP CHD9 ADPGK ATXN1 NDRG1 BOD1L1 BCL2L2 CYBB MAP4K4 DAPK1 TMEM106A HADHB NIBAN2 GSAP REEP4 KLC1 UBE2G2 PSMA6 WASHC1 NR4A1 DNAJC7 KCNE3 PFKFB3 HGF TAGLN PDGFC SLC31A2 ANGEL2 PPM1F CLN5 PEAK1 AQP9 LCOR SCLT1 LPCAT2 SLC6A6 AIFM3 TMEM192 FOSB RIPOR1 AMDHD2 MNDA P2RY13 ZCCHC2 MS4A4E SMG1 CACNA2D3 STXBP2 SAMSN1 ANKRD11 ZNF655 TRIM22 MTF1 MICAL1 SP3 ADGRE2 MYO1C WDR11 NSUN3 MIDEAS PPFIA1 AHCTF1 TRIO COMMD9 SLC11A1 SCARF1 SIN3B TNS1 MEF2D HBP1 HNRNPL WDFY2 ANKRD17 DYNC2H1 COX19 IL17RA LRRC58 CDS2 JDP2 ARSD TIMM17A ANKS1A ELF1 TAPT1 GABBR1 YBX3 KCNQ1 ZFYVE16 RBMS1 ST3GAL6 HSPA6 ST8SIA4 MIB1 TTBK2 LILRB2 LEPROT PRKACA DNAJC5 KBTBD11 ENTPD6 RGS12 QSER1 COPA SIGLEC1 GNAI3 ACVR1B PAXBP1 AMY2B DNMBP AGTPBP1 SGK1 CSF3R DPY19L3 TRIP12 TRIM13 INF2 C6orf62 ADAMTS2 SYAP1 SCAF4 LMBR1 ANO10 SLC25A36 LRRFIP1 FAR1 SAMD4A MTHFR MSL3 NR6A1 ASAP1 CYB5R4 DOCK5 TLE3 PLAUR CACUL1 NRIP1 PGP CWC25 FBXL5 ATP6V0D1 HBEGF RHOT1 TRIM38 NFIA IST1 KIFC2 CTNNA1 CENPC QTGAL ZNF326 CLEC12A CERT1 ASRGL1 DEPDC5 MT-ATP8 ADAM17 CLCN6 ZNG1B FOXO3 NRDE2 ACSL1 GGA3 OAF KCNE1 F5 ANKRD28 ADAM28 S100Z GNAQ CAMSAP2 ARL8B ACER3 ATG7 CDK5RAP3 RNF169 LTB4R ZNF438 ZNF621 MAP3K20 MKNK1 FEZ2 MBD6 VPS45 NOD2 PIAS1 PAN3 DGLUCY ATXN1L GALNT7 DSE DNAJC13 ARHGEF11 FRMD4B HTT STX16 SOAT1 WDR70 ADGRE5 PLK2 RRP12 FAM13A CD300LF SNX27 REV3L HELZ NUDT3 ZNF700 TAOK3 INSR RASGEF1B ERC1 RCN3 COP1 PLXDC2 CRYZL1 IL18 MAN2B1 ASPH FBN2 ZNF587 TNFAIP2 MCTP1 PRPF3 CLEC12B NOTCH2 LIMD1 CCNL2 MAP4K3 CCNJ TBC1D8 DENND4A MT-ND3 PIM3 TBC1D22A TMEM167A GPD2 TBC1D9 SLC28A3 MLLT10 MAP2K3 GRK3 PHIP POLI CSAD ITSN1 QSOX1 ZNF618 ZBTB37 MAN2C1 PI4K2A MSR1 CD83 PDK1 FSTL3 ARIH1 C3orf62 SCAPER ETS2 DUSP1 NHLRC3 ARRDC1 BLOC1S6 ZNF124 POGK DHX15 SF1 MX2 GPR141 DPYD ARHGAP24 SPATA6 MYO1G DOCK2 NLRP1 PPIP5K2 TOR1AIP2 FCAR MAFB CLINT1 TYMP DOK3 USP33 APLP2 TCEANC2 PLCB2 SPG7 SFT2D2 NAIP KDM6A RPS6KC1 LRRC57 MLKL LAIR1 MAPK6 SAT2 AP3B1 IL10RA DOCK7
Column: 41591_2022_1696_MOESM7_ESM.xlsx-Fig_4e-Unnamed_6

Genes (15): TET2 ASXL1 BCOR RUNX1 DDX41 SRSF2 ZRSR2 TP53 EZH2 DNMT3A STAG2 ALK SF3B1 U2AF1 IDH2
Column: 41591_2022_1696_MOESM11_ESM.xlsx-ED_Fig_4a_Founder_mut-Extended_Data_Fig_4a_Frequency_of_founder_mutations_in_main_clones

Genes (9): SRSF2 TP53 DNMT3A U2AF1 IDH2 ASXL1 RUNX1 SF3B1 TET2
Column: 41591_2022_1696_MOESM11_ESM.xlsx-ED_Fig_4b_Founders_of_2ry-Extended_Data_Fig_4b_Frequency_of_founder_mutations_in_secondary_clones

Genes (95): DLG4 BIRC3 CA2 UCP2 TNFAIP6 ITM2C HCST LILRB4 ARHGAP24 HLA-DQB1 TNFAIP3 CENPI ZNF486 EIF4G2 HLA-DMA PRG2 ARG1 MARCKS IRAK3 CDK6 SLC39A8 MDC1 HTR7 ENPP2 CX3CR1 HLA-DRA EMP3 RBM3 TRAF1 YBX3 IL1B ITGB2 BCL2A1 TYROBP LILRB2 HBB ITGAX HLA-DQA1 SOD2 RPS6 HLA-DOA EIF1 POU2F2 PLEK SERPINA1 FUOM SRSF2 OGFRL1 NFKBIA CD44 CFL2 HLA-A FTH1 CIRBP CYBA VIM SGK1 NFKB1 HOXA10 HLA-DQA2 IL4I1 TMEM256 SOCS3 HSPA5 HLA-DPB1 AIF1 RASGRF2 ACTG1 HLA-DPA1 OPTN NFKB2 SH3BGRL3 H3-3B AQP9 HBM CD58 HBA1 TYMP CALR LILRB1 RPL3 DHRS9 TNFRSF10C CYB561D2 SLC25A6 FSCN1 TUBB2A PTGIR RPL10 NIBAN1 FAM171B FUS P2RX4 EBI3 CLC
Column: 41591_2022_1696_MOESM16_ESM.xlsx-ED_Fig_9i_AML882_DN_in_BM-Extended_Data_Fig_9i_GSEA_of_genes_downregulated_in_myeloid_clusters_in_a_GMP_pattern_xenograft_after_treatment_with_BMS-345541

Genes (24): STAG2 EZH2 ZNF814 BCOR IDH2 ETNK1 SF3B1 ALK IDH1 PHF6 MYB ZRSR2 U2AF1 RUNX1 TET2 SETBP1 ASXL1 JAK2 DDX41 SRSF2 EP300 SMC3 DNMT3A TP53
Column: 41591_2022_1696_MOESM4_ESM.xlsx-Fig_1f-Fig_1f

Genes (17): SETBP1 RUNX1 CBL ASXL1 PML STAG2 TP53 STAT5B WT1 SRSF2 CEBPA NRAS DDX41 FLT3 TET2 EZH2 IDH1
Column: 41591_2022_1696_MOESM15_ESM.xlsx-ED_Fig_8f_New_mut_BP-Extended_Data_Fig_8f_Frequency_of_newly-detected_somatic_mutations_in_MDS_patients_at_BP

Paper: PMC8938266
